Paper: PMC11910512
Source: Rummagene, which extracts columns of genes from supplementary tables. Genes are given as human symbols even where the study used another organism, and not in the table's order.

Column: 41598_2025_Article_93555.nxml-Table_1-Genes
Genes (7): AKT1, BMP2, DLAT, FDX1, PDHB, RUNX2, SLC25A3
